Paper: PMC6572495
Gene lists read by software from the paper's tables and supplementary files (Rummagene). Names were converted to human gene symbols, whatever the organism studied; row order is not kept.

Column: raon-53-148.nxml--Gene
Caption: Polymorphisms of DNA-adduct repair enzymes also play a role in sensitivity towards platinum-based chemotherapy (**Table 2**)  Polymorphisms of DNA-platinum drug adducts repairing enzymesDNA-adduct repair systemERCC1XRCC1XRCC3XPDXPGXPA
Genes (5): SLC22A1 SLC22A2 SLC22A3 SLC31A1 SLC31A2

Column: raon-53-148.nxml--Protein
Genes (6): ERCC1 ERCC2 ERCC5 XPA XRCC1 XRCC3
